Paper: PMC9613634
Source: Rummagene, which extracts columns of genes from supplementary tables. Genes are given as human symbols even where the study used another organism, and not in the table's order.

Column: 41598_2022_22973_MOESM1_ESM.docx-0-Gene; 41598_2022_22973_MOESM1_ESM.docx-1-Gene; 41598_2022_Article_22973.nxml--Gene
Caption: (p < 0.05). The results of the discovery phase are reported in Supplementary Table **S1**  Supplementary Tables
Genes (9): NRAS, PIK3CA, HSD17B11, EGFR, PTGES3, POLR2A, NR5A2, ERBB4, NCOA2

Column: 41598_2022_22973_MOESM1_ESM.docx-2-Gene
Caption: (p < 0.05). The results of the discovery phase are reported in Supplementary Table **S1**  Supplementary Tables
Genes (201): GREB1, GNAT3, FDX1, CREBBP, GNAI2, FDXR, EBAG9, GTF2A1, H2AZ1, HBEGF, AKR1B1, H2BC21, NCOA2, TNRC6C, CDK9, CREB1, FKBP4, GNG10, AKT3, STARD3NL, USF2, GTF2A2, MMP2, H2BC13, TNRC6B, UHMK1, RUNX1, MOV10, H2AC7, SP1, NOS3, PTK2, ESR1, CYP11A1, GNB3, POLR2I, CCND1, TLE3, FOXA1, H2BC1, S1PR3, HDAC1, H2AC18, HSD17B1, H2BC12, USF1, CCNT1, PRMT1, NRAS, AGO1, AXIN1, H3-3A, GNG12, XPO1, HSD17B14, EGF, PIK3R1, GNB4, POLR2G, GNGT2, STARD4, STRN, AGO4, POLR2F, GNG13, POLR2D, KAT5, PPP5C, KCTD6, H2AC14, PPID, ESR2, DDX5, AGO2, H2AC6, GNG11, FOSB, ZDHHC21, CAV2, AGO3, NRIP1, H2BC26, GNGT1, YY1, ATF2, H2BC9, BTC, POLR2H, CBFB, H2BC4, H2BC12L, POLR2L, FDX2, GNG5, PGR, HRAS, H3C1, TSPO, CXXC5, POLR2K, MAPK3, GNB2, HSD17B11, CHD1, MED1, H2AC20, H2BC5, STAG1, STAR, H2AC4, MMP3, GTF2F1, FOS, GNG3, H2BC3, MYC, HSP90AB1, STARD6, KDM4B, GATA3, TBP, H2AZ2, FKBP5, EPGN, JUN, GNAI1, GNG2, POLR2E, TFF1, GNG7, POLR2J, CDKN1B, EREG, ERBB4, KRAS, STARD3, IGF1R, NCOA1, POLR2B, ZDHHC7, AKT2, PIK3CA, SPHK1, BCL2, NR5A2, HSP90AA1, SMC3, KANK1, NCOA3, H2BC15, HSD17B2, AKR1B15, RAD21, CALM1, TGFA, MMP9, GNG8, GTF2F2, CAV1, PIK3R3, PRKCZ, H2BC17, AKT1, GNB5, MAPK1, H2BC11, CYP19A1, KAT2B, KPNA2, PIK3R2, H2BC14, ZNF217, AREG, CARM1, POU2F1, POLR2A, MYB, GPAM, CXCL12, GNB1, KDM1A, TSPOAP1, CTSD, MMP7, H2AJ, TNRC6A, H4C1, FOXO3, JUND, GNAI3, GNG4, POLR2C, EGFR, PTGES3, TFF3, EP300, SRF, HSPB1, SRC, SHC1, H2AX
